Gene lists read by software from the paper's tables and supplementary files (Rummagene). Names were converted to human gene symbols, whatever the organism studied; row order is not kept.

Genes (119): RPL22, IMPG1, ABL1, ARAF, DNMT3A, LRP5, ARHGAP29, SETDB1, RAD50, TCF4, EWSR1, PRKCB, KDM3B, CDC73, ABCA13, PMS2, BTLA, POLD1, SOD2, GKN2, MDM2, DLC1, CTCF, PLK1, CNTN5, CYBA, JAK1, FGFR1, SLIT1, FGF23, MTHFR, HOXA13, AFF3, TAF1L, XPC, NF2, IDH1, CPS1, CKS1B, TSC2, TGFBR2, LAMA2, TPR, ANKRD30A, RET, CSMD1, BCOR, ALK, EIF2AK3, TLR4, NLRC3, ZIC3, ASXL2, FXR1, USP6, BCL11A, ERRFI1, IGSF10, H1-2, CYP3A5, FANCD2, PABPC1, MEF2C, HSPA8, ELN, PAX7, RUNX1, ATM, BIRC2, NSD3, FMR1, NCOR2, CDKN2B, PDK1, DPYD, PPP1R17, H3-3A, TMPRSS2, EPHA5, TGFBR1, SBDS, RHOH, EPPK1, SLX4, SUCLG1, MUTYH, ETV6, CD33, PTGS1, H2BC11, MAGOH, AURKB, GPC3, OPCML, PIK3R3, GNAS, CACNA1D, MSH2, FAP, CHD3, TSHZ2, FOXA1, MYO3A, NTRK1, SI, RANBP2, PDE4DIP, SRD5A2, KRAS, ITK, TYR, CBR1, MMP2, MSH3, SRC, ACTG1, EMSY, PTPRK, NTM
Column: 41698_2024_720_MOESM2_ESM.xlsx-Supplementary_Table_2-Unnamed_1

Genes (118): NCSTN, CD5L, ARHGAP35, BCL11B, CBR3, ARID1A, MDM4, BCL2L11, SDHA, RPTOR, ABCB1, TPM3, ABL2, CTNNA1, RHEB, BRCA1, HSPD1, FASLG, COL26A1, ANKRD30B, MSH6, NAP1L1, ITSN1, ING1, TSHZ3, TMEM127, OR11G2, RASA1, PTPRO, DCC, LCP1, ADGRA2, EGFR, NTRK3, PTGS2, PHF6, TYRP1, POLE, FN1, AXIN1, MYC, LRP6, ESR1, CHD4, CACNA1E, TCL1A, FANCG, PPARG, JAK2, PBX1, CASP8, SF1, H1-3, EPS15, TAL1, CNTNAP1, SCUBE2, VEGFA, SLIT2, DMD, LRP1B, BIRC3, AGO3, IKBKE, CDH1, PIP5K1A, CDKN2C, EPHB2, PDGFB, CREB3L1, ATIC, EZR, FOXL2, ZNF217, GRIN2A, MAML2, GLB1L3, FGFR2, KMT2C, PPP2R1A, WIPF1, PLXNA1, SMAD2, CYP19A1, RAD51, BUB1, IDH2, NTRK2, MGA, TLX3, SOS1, PRKCI, CSMD3, BLM, NOD1, H2BC12, STAG2, NOTCH1, USP8, MTRR, SIN3A, ACTG2, TGFBR3, SUCLG2, H3-5, FGF3, PABPC3, DRGX, AFF4, KEL, XRCC1, HOXA3, SRGAP1, FYN, MMP11, RHOT1, CLCC1, TRAF5
Column: 41698_2024_720_MOESM2_ESM.xlsx-Supplementary_Table_2-Unnamed_2

Genes (116): FOXP1, DDX3X, MUC5B, DNAH6, FZD1, AXIN2, BRAF, CSNK1A1, CHD6, EPHB6, EXT1, SOX10, IFNG, MN1, ERBIN, PDILT, RHOA, FAT3, RASGRP1, ANKRD36B, SMAD4, PC, CNTNAP5, ELAC2, HOXA9, JARID2, TCP11, EPC1, BCL2A1, YBX1, BRCA2, PRKDC, PPP6C, SULT1A1, FGFR1, RAD51B, GLI1, HSPH1, HDAC1, NUMA1, OR2T4, BMPR2, SEC31A, F8, TMPRSS2, WNK1, PTPRT, CBFB, PLXNB2, FGFR3, SF3A1, PTK2, CYP1B1, TMEM132D, RIT1, CLDN18, SMAD3, FANCM, ACVR1B, NOS3, ZNF384, PIK3CA, AHNAK, VHL, ACVR2A, MED12, ATP12A, CTNNB1, EIF3A, TTF1, H2BC17, MYCL, MIB1, CDA, PALB2, ARID4B, INHBA, SRGAP3, VDAC2, SLC16A1, DTX1, U2AF1, CEBPA, MAML3, LRRC7, NOTCH2, JAK3, GPX1, LEF1, MPL, FNDC4, FGF4, KNSTRN, TBL1XR1, IKZF1, CADM2, BMPR1A, ABCC1, PKD1L2, RAF1, RSPO2, SDHAF2, STAT3, MAP2K1, ARID1B, HCLS1, TGM2, NAV3, TRERF1, CDK12, KIF5B, PAG1, NDRG1, LRTM3, H1-4, POT1
Column: 41698_2024_720_MOESM2_ESM.xlsx-Supplementary_Table_2-Unnamed_3

Genes (119): POLQ, FAM131B, TRIM24, TNN, BRCA1, DDX5, CBL, RSPO3, PTPRU, LGALS8, ARID2, SOX17, NCOA4, CAMTA1, MNDA, HOXC13, CCNA1, NBPF1, PRRX1, CLP1, NUP107, H2AC6, RNF213, PER1, CDH11, AKT1, H3C2, IFNGR1, PKHD1, VEZF1, FAT4, TTL, NEB, EIF4G3, APEX1, CILK1, UBE2D2, PPM1D, MRE11, BCL2L11, CSNK1G3, SMARCA4, TBX15, SLC1A2, CDK4, G3BP1, BRAF, PMS1, ATP11B, TEC, CRLF2, MAP2K2, COL1A1, MIOS, THBS1, EME2, ACVRL1, CHEK1, GLI2, PCDH18, SRSF2, DUSP22, WNT5A, ABCC11, TNFAIP3, PAX5, SEMA3A, FAS, STK11, CYP1A1, DNAJC11, WT1, SUZ12, SMC1A, ERCC2, PTPN13, ERBB2, HDAC4, MLH1, FOXA2, FGF6, LRRK2, MAP3K13, NQO1, RICTOR, AXL, ZNF521, HCN1, SF3A3, PAK1, NOTCH3, FUBP1, CHD8, YY1AP1, MEN1, CUL3, PIK3CB, RBL1, IKZF2, EPHA1, FGFR4, RAD51C, MYB, EXT2, INPP4A, ARNT, SDHB, KALRN, MYCN, RET, GRB7, NUTM1, KDM5A, PRAM1, AKAP9, BNC2, FGFR2, OR4A15, KLB
Column: 41698_2024_720_MOESM2_ESM.xlsx-Supplementary_Table_2-Unnamed_4

Genes (119): PRX, SF3B1, HDAC9, BCL3, TUBA3C, PIK3CG, CAPN7, B2M, ASXL1, KAT6A, BPTF, CCND1, PLAC8, HGF, EPHA4, TRIM58, TNPO1, UBR5, MKI67, CDK6, CHD9, MYD88, FAT1, INPP5D, COL2A1, HOXD11, GAB2, FKBP5, G3BP2, PRDM1, LIFR, CRNKL1, SLC22A16, SRSF7, RAD51D, NOTCH2, DNM2, C1QA, PTPN2, FGFR3, H4C9, PMS2, THBS2, PCLO, GLI3, APOBEC3B, PBRM1, MAPK3, PRKAR1A, NUP210, FAM135B, AKT2, SUFU, ASCL4, PAK3, ESR2, FOXO3, RECQL4, ZNF638, TOP1, FH, WSCD2, H2AC11, CDH18, NOTCH4, BRD4, BRCA1, RINT1, MYBL2, ZBTB16, CSNK2A1, KLF4, NR1I2, POLR2B, DEK, ROS1, MNX1, ATP1A1, SEMA3E, ALB, MLH3, CYLD, NFATC4, TENM3, EZH2, ELF1, MAP2K4, CCNB3, KDM5C, XPO1, IFITM1, CHEK2, SMARCB1, SVEP1, ROBO1, SPEN, EP300, LYN, CYP2A13, ADAM29, GRM3, IKZF3, MS4A1, ERBB3, TBX22, RAB35, RUNX1T1, OR4C6, MET, FCGR1A, DYSF, ABCC2, CLSPN, PGR, SDHC, SMC1B, NCAM2, IGF1R, VIM
Column: 41698_2024_720_MOESM2_ESM.xlsx-Supplementary_Table_2-Unnamed_5

Genes (116): PHF1, LZTS1, FOXQ1, DHX35, NFE2L2, REL, MRTFA, ERBB4, NPM1, PRDM16, PSG2, KDM6A, SPOP, MPO, HLF, FCGR2B, PTCH1, POM121, PLAG1, GABRA6, SFPQ, COL5A1, KIF5B, GMPS, NUP98, FLCN, PRKN, AMOT, ELOC, RAF1, THRAP3, CCT3, C1S, ADAMTS5, CYP2C19, XRCC2, NR2F2, RAC1, TOP2A, SSX1, MCC, EPHA7, ROBO2, SLC67A1, TERT, SYK, CD74, CDH23, ATP2B3, ABCG2, CDK8, MAP3K1, CHFR, ADGRL2, EBF1, NTRK1, HOXD13, AKT3, INPPL1, HNF1A, RSPO2, NBN, FAT2, WWOX, PTPRB, ELF3, HECW1, BAP1, MSH2, IFITM3, PIK3R1, ZC3H11A, CARD11, WASF3, EPAS1, OR5L2, CCND2, FLG, GALNT12, CLTC, RUNX2, UGT1A1, ARAP3, AMER1, ATM, MITF, TOP2B, ASH1L, PCSK6, CRTC1, BCL9, MYH10, CTLA4, PCK1, TUBB3, RNASEL, DAXX, ZNF750, IL7R, SDHD, CIC, H2AC16, TRIO, SEMA6A, KLHL6, KAT6B, SMARCE1, SMURF2, IL1RAPL1, SYNCRIP, DNMT1, NCF2, GSK3B, BRCA2, BRD2, ETS1
Column: 41698_2024_720_MOESM2_ESM.xlsx-Supplementary_Table_2-Unnamed_6

Genes (116): COL5A2, ZFP36L1, EPCAM, OR6F1, INPP4B, NRAS, CASP1, HMCN1, WWP1, TP53, DHX9, CRYBG3, CDKN1A, NCOR1, IGF2, STAG1, KLK1, GATA3, ANGPT1, KIT, PCSK7, CTNNA2, NFE2L3, XRCC3, RNF43, SLC22A2, PDCD1LG2, ATR, PIK3R2, PARP1, SMO, FCRL4, ETV1, PREX2, IL21R, MYH11, IRF4, HERC2, TJP1, DDR1, SLC34A2, GATA2, HOXB13, MLH1, CCND3, ASMTL, ARFGEF1, TFDP1, ADCY1, BRD4, SERPINB3, ABRAXAS1, GNA12, RELN, ELF4, H2AC17, HSD3B1, ECT2L, BRD3, ALK, RAC2, EPHB1, NCF4, TRPC5, MACF1, MSH4, CREBBP, LPP, MAPK1, GSTM5, OBSCN, ROBO3, WDR90, PLCB1, MSH3, CCT5, FBXW7, BARD1, PSIP1, PTPRD, SPRR3, BCLAF1, NUTM2A, CNOT3, NR4A2, SYNE1, DOCK2, SNCAIP, POM121L12, ERCC1, SERP2, C3orf70, ZNF804B, EGFR, KCNJ5, FRG1, ACACA, RARA, RXRA, CYP2C8, TUSC3, TBX3, FLT1, PIK3C2A, CDK13, TP53BP1, CHI3L1, PTCH2, MCM3, BAZ2B, TCERG1, FLI1, SGCZ, UMPS, KDR, NTRK2
Column: 41698_2024_720_MOESM2_ESM.xlsx-Supplementary_Table_2-Unnamed_7

Genes (116): HRAS, TFDP2, CHD1, SLC22A3, POTEG, IGF2R, EEF1A1, CNOT4, CCNE1, CHN1, PASK, BRSK1, CASQ2, KRTAP5-5, RFC1, TCF12, NTRK3, FLNC, PLCG1, LSMEM1, BCORL1, SPSB4, NDUFA13, CTNND1, BBS9, PDCD1, IRF6, MDH2, GFRAL, PIK3C2B, ASPM, CCT6B, MSN, CDKN1B, AFF1, PTEN, ATRX, ROCK1, TP63, FCGR2A, SERPINA7, RYR1, FANCA, NSD1, PDGFRA, P2RY8, FGF10, GNA11, PTPRF, IL6, SH3PXD2A, TRRAP, EML4, TENT5C, EPHB4, STAT1, MAD1L1, EPHA2, MLH3, TXNIP, MAML2, ZFHX3, WDTC1, TCF7L2, KEAP1, SNTG1, ANK3, APC, HEY1, RB1, PSMB1, RAD21, UPF3B, ELL, ETV5, MSH6, IRF2, OGDH, MLLT3, BRIP1, ROS1, ARFGEF2, HSD3B2, DDR2, CYP2D6, DOCK7, SOX2, PMS1, TLE1, TERT, TP73, NCK1, WWP2, GNA13, FLT3, BCL2, COL5A3, TAF1, FRMPD4, MYH14, LRP2, ERCC3, NRP2, DIAPH1, SERPINB4, GSTP1, MAX, PRF1, ACIN1, KCNQ2, ZNF814, CRKL, CSF1, NIN, HNRNPDL, ZFP36L2
Column: 41698_2024_720_MOESM2_ESM.xlsx-Supplementary_Table_2-Unnamed_8

Genes (114): HSP90AA1, CUX1, NSD2, SOX9, PDGFRA, EPOR, POU2AF1, ZMAT3, SPTA1, TCF3, IRS2, DOT1L, PMS2, KMT2A, BCL2L1, PTPRJ, RBM10, ERG, ELMO1, GUSB, MTOR, HIP1, PLCG2, AR, FLT4, RAD54B, TYMS, ETV6, GNAQ, KDM2B, SHH, NCOA2, IGLL5, BRWD1, CD274, AURKA, MCL1, MYH9, MSR1, PIK3C2G, MAGI2, CIITA, ARHGAP26, NKX3-1, COPS2, RGS3, ITGB3, HSP90AB1, CBLB, ACTB, NTHL1, CSF1R, TET2, ZFPM2, CSF3R, CYP3A4, EPHA3, GIGYF1, PDCD11, GNG2, SLCO1B3, PTPN11, PAX3, EGR3, NRXN1, MLLT6, CD22, C8orf34, DIS3L2, H2BC5, KIT, ASTN1, PRKAA1, PSMB5, L3MBTL1, CDKN2A, BRINP3, OMD, ANKRD27, CNTN1, MET, FGF14, FMN2, FUS, TAF15, SETBP1, SETD2, CHD1L, HOXA11, XBP1, NF1, BCR, BTK, PDGFRB, RPGR, TSC1, BCAS1, FANCC, TLL2, SNX29, IL6ST, TPM3, STAT5A, FCGR3A, USH2A, RYR2, AFF2, DICER1, TSHR, P4HB, LRP4, RPS6KB1, MECOM, TFE3
Column: 41698_2024_720_MOESM2_ESM.xlsx-Supplementary_Table_2-Unnamed_9

Genes (14): DPYD, FGFR3, RAD51C, CCND1, CRKL, ROS1, ALK, MTOR, NF1, APC, AKT1, FGFR2, PDGFRA, IDH1
Column: 41698_2024_720_MOESM3_ESM.xlsx-Supplementary_Table_3-Unnamed_1

Genes (13): IDH2, ALK, SMARCA4, PALB2, CD74, AR, FLT3, RET, CD274, EGFR, NRAS, UGT1A1, KRAS
Column: 41698_2024_720_MOESM3_ESM.xlsx-Supplementary_Table_3-Unnamed_2

Genes (13): PDGFRA, ROS1, JAK2, RB1, EPCAM, PDCD1LG2, MET, BRAF, CDK4, TSC1, ATM, GNA11, EGFR
Column: 41698_2024_720_MOESM3_ESM.xlsx-Supplementary_Table_3-Unnamed_3

Genes (13): PIK3CA, KIT, GNAQ, BRCA1, PTCH1, TERT, EZR, SMO, TSC2, MLH1, ERBB2, CTNNB1, CDK6
Column: 41698_2024_720_MOESM3_ESM.xlsx-Supplementary_Table_3-Unnamed_4

Genes (13): CDKN2A, PMS2, VHL, FBXW7, GNAS, DDR2, RAF1, STK11, BCL2L11, MAP2K1, FGFR3, MSH2, BRCA2
Column: 41698_2024_720_MOESM3_ESM.xlsx-Supplementary_Table_3-Unnamed_5

Genes (12): FGFR1, PTEN, TP53, NTRK1, MSH6, BRIP1, CHEK2, ESR1, RET, CYP2D6, HRAS, MAP2K2
Column: 41698_2024_720_MOESM3_ESM.xlsx-Supplementary_Table_3-Unnamed_6

Genes (6): CEP72, ALK, NRAS, NQO1, TP53, ERBB2
Column: 41698_2024_720_MOESM4_ESM.xlsx-Supplementary_Table_4-Unnamed_1

Genes (6): NTRK1, ABCB1, HRAS, PNPLA3, ATM, DHFR
Column: 41698_2024_720_MOESM4_ESM.xlsx-Supplementary_Table_4-Unnamed_2

Genes (6): BRAF, KRAS, C8orf34, ERCC1, PIK3CA, SLC19A1
Column: 41698_2024_720_MOESM4_ESM.xlsx-Supplementary_Table_4-Unnamed_3

Genes (6): CDKN2A, CASP7, PTEN, MAP2K1, SOD2, GGH
Column: 41698_2024_720_MOESM4_ESM.xlsx-Supplementary_Table_4-Unnamed_4

Genes (6): RET, DDR2, CBR3, GSTP1, MET, UGT1A1
Column: 41698_2024_720_MOESM4_ESM.xlsx-Supplementary_Table_4-Unnamed_5

Genes (6): ROS1, NF1, MTHFR, EGFR, XPC, CDA
Column: 41698_2024_720_MOESM4_ESM.xlsx-Supplementary_Table_4-Unnamed_6

Genes (11): CDK4, FGFR3, TSC2, MLH1, AKT1, PIK3CA, FBXW7, ROS1, VHL, ALK, MAP2K2
Column: 41698_2024_720_MOESM5_ESM.xlsx-Supplementary_Table_5-Unnamed_1

Genes (10): MSH2, CDK6, APC, FLT3, MTOR, FGFR3, FGFR1, PMS2, SMARCA4, ATM
Column: 41698_2024_720_MOESM5_ESM.xlsx-Supplementary_Table_5-Unnamed_2

Genes (10): MSH6, AR, PTCH1, SMO, BRAF, CDKN2A, KIT, HRAS, NTRK1, PDGFRA
Column: 41698_2024_720_MOESM5_ESM.xlsx-Supplementary_Table_5-Unnamed_3

Genes (10): DDR2, IDH1, PTEN, PDGFRA, BRCA1, KRAS, STK11, NF1, CTNNB1, PTPN11
Column: 41698_2024_720_MOESM5_ESM.xlsx-Supplementary_Table_5-Unnamed_4

Genes (10): TP53, RB1, BRCA2, NRAS, ESR1, MAP2K1, RET, EGFR, RAF1, IDH2
Column: 41698_2024_720_MOESM5_ESM.xlsx-Supplementary_Table_5-Unnamed_5

Genes (10): JAK2, TSC1, RET, NTRK1, SRC, MET, ERBB2, ROS1, FGFR2, CCND1
Column: 41698_2024_720_MOESM5_ESM.xlsx-Supplementary_Table_5-Unnamed_6

Genes (15): AKT1, SLC19A1, PALB2, GGH, FLT3, MET, XRCC1, ERBB2, CDKN2A, IDH2, CEP72, SMO, BRCA1, ABCB1, RAD51D
Column: 41698_2024_720_MOESM6_ESM.xlsx-Supplementary_Table_6-Unnamed_1

Genes (15): PDGFRA, RAF1, GSTP1, GNA11, ESR1, ALK, JAK2, MTOR, ATIC, CYP19A1, BRCA2, VHL, CHEK2, SLC28A3, STK11
Column: 41698_2024_720_MOESM6_ESM.xlsx-Supplementary_Table_6-Unnamed_2

Genes (14): RB1, CRKL, APC, KIT, NF1, TERT, MTHFR, PIK3CA, C8orf34, BRIP1, SOD2, GNAQ, CYP2D6, FBXW7
Column: 41698_2024_720_MOESM6_ESM.xlsx-Supplementary_Table_6-Unnamed_3

Genes (14): AR, MTRR, GNAS, CASP7, CTNNB1, DHFR, PTCH1, FGFR1, CCND1, RET, UGT1A1, NRAS, KRAS, TP53
Column: 41698_2024_720_MOESM6_ESM.xlsx-Supplementary_Table_6-Unnamed_4

Genes (14): PTEN, ATM, MAP2K1, ROS1, CDK4, NRG1, HRAS, UMPS, NQO1, CBR3, TSC1, FGFR2, DDR2, DPYD
Column: 41698_2024_720_MOESM6_ESM.xlsx-Supplementary_Table_6-Unnamed_5

Genes (14): PNPLA3, SMARCA4, RAD51C, XPC, MAP2K2, NTRK1, ERCC1, CDK6, TSC2, FGFR3, EGFR, BRAF, IDH1, CDA
Column: 41698_2024_720_MOESM6_ESM.xlsx-Supplementary_Table_6-Unnamed_6

Genes (12): PIK3CA, AR, ARAF, ERBB2, ALK, ATM, BRAF, BRCA2, AKT1, BRCA1, ARID1A, APC
Column: 41698_2024_720_MOESM7_ESM.xlsx-Supplementary_Table_7-Supplementary_Table_7_Genes_of_gene_panels_detected_in_Guardant360_74_gene_panel

Genes (14): CDK12, CDH1, CCND1, CDK4, CCND2, CTNNB1, FGFR2, BRAF, RAF1, CDKN2A, DDR2, CDK6, FGFR1, CCNE1
Column: 41698_2024_720_MOESM7_ESM.xlsx-Supplementary_Table_7-Unnamed_1

Genes (11): GATA3, EZH2, FGFR1, FBXW7, ESR1, FGFR2, ERBB2, FGFR3, GNA11, EGFR, CCND1
Column: 41698_2024_720_MOESM7_ESM.xlsx-Supplementary_Table_7-Unnamed_2

Genes (12): HNF1A, GNAQ, IDH1, HRAS, GNAS, KRAS, CCND2, JAK3, IDH2, JAK2, RET, KIT
Column: 41698_2024_720_MOESM7_ESM.xlsx-Supplementary_Table_7-Unnamed_3

Genes (13): MAPK1, CCNE1, MET, KRAS, MLH1, MTOR, ROS1, MAP2K2, NF1, MAP2K1, MYC, MAPK3, MPL
Column: 41698_2024_720_MOESM7_ESM.xlsx-Supplementary_Table_7-Unnamed_4

Genes (12): NTRK3, NPM1, PTPN11, PIK3CA, NFE2L2, CDK4, NOTCH1, MET, NRAS, PDGFRA, NTRK1, PTEN
Column: 41698_2024_720_MOESM7_ESM.xlsx-Supplementary_Table_7-Unnamed_5

Genes (12): STK11, RET, RAF1, RHOA, RHEB, CDK6, RB1, RIT1, SMO, ROS1, MYC, SMAD4
Column: 41698_2024_720_MOESM7_ESM.xlsx-Supplementary_Table_7-Unnamed_6

Genes (6): TERT, TSC1, PDGFRA, EGFR, VHL, TP53
Column: 41698_2024_720_MOESM7_ESM.xlsx-Supplementary_Table_7-Unnamed_7

Genes (14): APC, AR, ERBB2, BRCA2, BRCA1, ALK, CCND1, NTRK3, ARID1A, BRAF, AKT1, ATM, PDGFRA, ARAF
Column: 41698_2024_720_MOESM8_ESM.xlsx-Supplementary_Table_8-Supplementary_Table_8_Genes_of_gene_panels_detected_in_Guardant360_83_gene_panel

Genes (15): CDKN2A, CDK6, CHEK2, PIK3CA, CCNE1, CDK12, CDK4, ESR1, CDH1, CCND2, CTNNB1, RET, EGFR, BRAF, DDR2
Column: 41698_2024_720_MOESM8_ESM.xlsx-Supplementary_Table_8-Unnamed_1

Genes (15): ESR1, FANCA, RAF1, EGFR, GATA3, FGFR3, FGFR2, ROS1, EZH2, ERBB2, GNAQ, FBXW7, FGFR1, CCND1, GNA11
Column: 41698_2024_720_MOESM8_ESM.xlsx-Supplementary_Table_8-Unnamed_2

Genes (13): CCND2, FGFR1, HNF1A, KIT, JAK3, IDH2, IDH1, FGFR2, JAK2, KRAS, HRAS, MAP2K1, KEAP1
Column: 41698_2024_720_MOESM8_ESM.xlsx-Supplementary_Table_8-Unnamed_3

Genes (14): MTOR, MAPK3, MET, MSH6, MAP2K2, MAPK1, MYC, MLH1, KIT, MSH2, FGFR3, CCNE1, NF1, MPL
Column: 41698_2024_720_MOESM8_ESM.xlsx-Supplementary_Table_8-Unnamed_4

Genes (14): NTRK2, NPM1, NRAS, CDK4, PMS2, PALB2, NTRK1, MET, NOTCH1, PDGFRA, KRAS, PIK3CA, NTRK3, NFE2L2
Column: 41698_2024_720_MOESM8_ESM.xlsx-Supplementary_Table_8-Unnamed_5

Genes (14): PTPN11, RHEB, CDK6, ROS1, SMAD4, RET, RIT1, RB1, PTEN, RAD51D, RHOA, MET, NTRK1, RAF1
Column: 41698_2024_720_MOESM8_ESM.xlsx-Supplementary_Table_8-Unnamed_6

Genes (9): STK11, TSC1, MYC, TERT, VHL, EGFR, SMO, NTRK2, TP53
Column: 41698_2024_720_MOESM8_ESM.xlsx-Supplementary_Table_8-Unnamed_7

Paper: PMC11445497
